Paper: PMC12515670
Source: Rummagene, which extracts columns of genes from supplementary tables. Genes are given as human symbols even where the study used another organism, and not in the table's order.

Column: fimmu-16-1654167.nxml-Table_1-Protein
Genes (10): KLF4 SAFB PTEN PTPRC PIAS1 BACH2 IRF7 STAT1 MYC RACK1
